Source: Rummagene, which extracts columns of genes from supplementary tables. Genes are given as human symbols even where the study used another organism, and not in the table's order.

Genes (12): RHEB, RAP2A, LMNB1, RAB14, RAB3C, RAB7A, RAP1A, RAB3A, HRAS, RAB5A, CDC42, LMNB2
Column: zjw1005.nxml--Protein
Caption: 50% acetonitrile containing 0.1% (v/v) formic acid released more peptides (see Table I and **Table II**)  Proteins from which C-terminal peptides were identified comparing predicted (Uniprot) vs found prenylationCN37LMNB1LMNB2CDC42GBG 2GBG 3GBG 4GBG 5GBG 7GBG 10GBG 11GBG 12HRASRHO-GRHEBTP4A1RAP1ARAP2ARAB3CRAB7ARAB14RAB5ARAB3A

Paper: PMC7261820
